Paper: PMC4126816
Source: Rummagene, which extracts columns of genes from supplementary tables. Genes are given as human symbols even where the study used another organism, and not in the table's order.

Column: 2001-1326-3-19.pdf-2-Unnamed_1
Genes (8): SNAI1, ORAI1, CCND1, SNAI2, TWIST1, TCEAL1, CCND3, BMP4
